Paper: PMC8434759
Gene lists read by software from the paper's tables and supplementary files (Rummagene). Names were converted to human gene symbols, whatever the organism studied; row order is not kept.

Column: v1.xml-Table_1-Receptor
Genes (18): CXCR3 CCR6 CCR3 CCR7 CCR9 CCR4 XCR1 CXCR6 CXCR1 CXCR5 CCR2 CXCR2 CXCR4 CCR10 CX3CR1 CCR8 CCR5 CCR1

Column: v1.xml-Table_2-Chemokine
Genes (14): CCL17 CX3CL1 CCL20 CXCL16 XCL1 CCL11 CCL28 CCL22 CCL5 CCL26 CCL2 CXCL12 CCL4 CCL3

Column: v1.xml-Table_2-Receptor
Genes (13): CCR6 CCR4 CXCR6 CCR2 CXCR4 CXCR3 CCR10 XCR1 CXCR2 CX3CR1 CCR8 CCR3 CCR5
